Source: Rummagene, which extracts columns of genes from supplementary tables. Genes are given as human symbols even where the study used another organism, and not in the table's order.

Genes (26): ARAF BRAF CCND1 CDK4 EGF EGFR ERBB2 ERBB3 EREG GAB2 GRB2 HRAS KRAS KSR1 MAP2K1 MAP2K2 MAPK1 MAPK3 NRAS PIK3CG RAF1 SHC1 SOS1 SOS2 TGFA YWHAZ
Column: 41598_2023_50913_MOESM1_ESM.xlsx-Table_S1-Unnamed_1
Caption: of the alternative conformation groups of these proteins can be found in Supplementary Table **S1**  Supplementary Information

Genes (5): BRAF EGFR ERBB2 ERBB3 RAF1
Column: 41598_2023_50913_MOESM1_ESM.xlsx-Table_S9-Table_S9_Frequency_and_tissue_information_for_interface_mutations
Caption: of the alternative conformation groups of these proteins can be found in Supplementary Table **S1**  Supplementary Information

Genes (19): ARAF BRAF CCND1 EGF EGFR ERBB2 ERBB3 GAB2 GRB2 HRAS KRAS KSR1 MAP2K1 MAP2K2 MAPK1 MAPK3 NRAS RAF1 SHC1
Column: 41598_2023_50913_MOESM1_ESM.xlsx-Table_S10-Table_S10_Physical_interactions_of_pathway_proteins
Caption: of the alternative conformation groups of these proteins can be found in Supplementary Table **S1**  Supplementary Information

Genes (18): CDK4 EGFR ERBB2 ERBB3 EREG GRB2 HRAS KRAS MAP2K1 MAP2K2 MAPK1 MAPK3 NRAS PIK3CG RAF1 SHC1 TGFA YWHAZ
Column: 41598_2023_50913_MOESM1_ESM.xlsx-Table_S10-Unnamed_1
Caption: of the alternative conformation groups of these proteins can be found in Supplementary Table **S1**  Supplementary Information

Paper: PMC10786864
